Source: Rummagene, which extracts columns of genes from supplementary tables. Genes are given as human symbols even where the study used another organism, and not in the table's order.

Genes (2013): A1BG, A1CF, AADAT, ABAT, ABCA3, ABCA4, ABCA8, ABCC10, ABCC4, ABCC5, ABCC9, ABHD6, ABLIM2, ABLIM3, ACAA1, ACAA2, ACACB, ACAD11, ACADL, ACADM, ACADS, ACADSB, ACAT1, ACBD6, ACE, ACLY, ACOT12, ACOT2, ACOX2, ACSL1, ACSL4, ACSL6, ACSM1, ACSM2A, ACSM3, ACSM5, ACTG2, ACVR1C, ACYP1, ADAM15, ADAMTS1, ADAMTS13, ADAMTSL2, ADCY6, ADGRA3, ADGRG1, ADGRG5, ADGRG6, ADGRG7, ADGRL1, ADH1A, ADH1B, ADH1C, ADH4, ADH6, ADK, ADM, ADM2, ADRA1A, ADRA1B, ADRA2B, ADRB2, AFM, AFP, AGL, AGMAT, AGO2, AGPAT4, AGTR1, AGXT, AGXT2, AHNAK2, AIF1L, AIFM3, AJM1, AKR1B10, AKR1C2, AKR1C3, AKR1D1, AKR7A3, ALAS1, ALB, ALDH1B1, ALDH2, ALDH3A1, ALDH4A1, ALDH6A1, ALDH8A1, ALDOA, ALDOB, ALKBH6, ALPK3, ALPL, ALS2CL, AMBP, AMDHD1, AMN, AMOTL2, ANG, ANGPT2, ANGPTL1, ANGPTL3, ANGPTL6, ANK3, ANKRD13B, ANKRD29, ANKRD52, ANKRD65, ANKS3, ANKS6, ANLN, ANO1, ANO9, ANTXR2, ANXA10, ANXA13, ANXA2, ANXA2R, AOX1, AP1M2, AP5Z1, APC2, APCS, APLN, APOA1, APOA4, APOA5, APOBEC3B, APOC3, APOF, APOH, APOL1, APOL6, AQP3, AQP7, AR, ARFGEF3, ARG1, ARG2, ARHGAP10, ARHGAP11A, ARHGAP11B, ARHGAP22, ARHGAP33, ARHGAP39, ARHGAP4, ARHGEF11, ARHGEF16, ARHGEF2, ARHGEF26, ARHGEF37, ARHGEF39, ARID3A, ARID3C, ARL16, ARL2, ARL5B, ARMC9, ARNT2, ARSD, ART4, ASF1B, ASNS, ASPA, ASPDH, ASPG, ASPHD1, ASPM, ASPSCR1, ASRGL1, ASS1, ATAD2, ATAD3C, ATAD5, ATAT1, ATF3, ATF5, ATOH8, ATP10A, ATP11C, ATP6V1C1, ATP8B3, AURKA, AURKB, AVPI1, AVPR1A, AXIN2, AXL, AZGP1, B3GNT3, B3GNT5, B4GALNT1, B9D1, BACE2, BACH2, BAIAP2L2, BARD1, BATF, BBOX1, BCAM, BCAS4, BCAT1, BCHE, BCKDHB, BCL9, BCO2, BDH2, BDKRB2, BEND3, BEX2, BGN, BHLHE40, BHMT, BICD1, BICDL1, BIRC5, BKGD, BLM, BLNK, BLVRA, BMP4, BOP1, BORA, BRCA2, BRICD5, BRIP1, BRME1, BRSK1, BSG, BSN, BSPRY, BUB1, BUB1B, C11orf96, C12orf75, C1QB, C1QC, C1QTNF1, C1QTNF3, C1QTNF6, C1R, C1RL, C1S, C1orf162, C1orf198, C1orf35, C20orf96, C21orf58, C21orf91, C4orf46, C5AR1, C5orf34, C6, C7, C8A, C8B, C8orf33, C8orf76, C9, CA12, CA2, CA5B, CACNA1C, CACNB3, CACYBP, CAD, CAMK2B, CAP2, CAPG, CAPN12, CASS4, CAT, CATSPER2, CAVIN3, CBFA2T2, CBFA2T3, CBLN1, CBR4, CBX2, CBX8, CCDC102B, CCDC112, CCDC137, CCDC163, CCDC170, CCDC25, CCDC28B, CCDC3, CCDC34, CCDC71L, CCDC80, CCHCR1, CCL14, CCL2, CCL20, CCL3, CCL4, CCN1, CCNA2, CCNB1, CCNB2, CCNE1, CCNE2, CCNF, CCNP, CCR1, CCSAP, CCT3, CD109, CD14, CD163, CD180, CD1D, CD200, CD226, CD24, CD274, CD300A, CD302, CD34, CD4, CD5L, CD69, CD81, CDA, CDC20, CDC25A, CDC25B, CDC25C, CDC37L1, CDC45, CDC6, CDC7, CDCA2, CDCA3, CDCA4, CDCA5, CDCA8, CDH11, CDH13, CDH24, CDHR2, CDK1, CDK5R1, CDKN2A, CDKN2B, CDKN2C, CDKN3, CDNF, CDS1, CDT1, CELSR3, CEMIP, CENPA, CENPE, CENPF, CENPH, CENPI, CENPK, CENPL, CENPM, CENPO, CENPP, CENPU, CENPW, CENPX, CEP131, CEP152, CEP250, CEP55, CEP72, CES3, CES5A, CETP, CFHR3, CFI, CFL2, CFP, CGREF1, CHAF1A, CHAF1B, CHEK1, CHI3L1, CHKA, CHML, CHRM3, CHST1, CHST10, CHST7, CHTF18, CIART, CIB2, CIP2A, CISH, CITED2, CKAP2, CKAP2L, CKB, CKLF, CKS1B, CKS2, CLCN2, CLDN15, CLDN4, CLGN, CLIC5, CLIP2, CLK2, CLN3, CLRN3, CLTCL1, CLTRN, CMBL, CMPK2, CMTM4, CMTM6, CNDP1, CNGA1, CNIH4, CNTNAP1, COA6, COBLL1, COG2, COL15A1, COL1A1, COL1A2, COL21A1, COL4A1, COL4A2, COL4A5, COL5A3, COL7A1, COL8A1, COL9A2, COLEC11, COX4I2, COXFA4L2, COXFA4L3, CP, CPAP, CPB2, CPE, CPEB3, CPED1, CPLX1, CPN2, CPS1, CPT1B, CPT1C, CPT2, CPXM1, CRACDL, CRACR2B, CREB3L1, CRIP3, CRIPTO, CRISPLD2, CRP, CRYAB, CRYBG1, CRYBG2, CRYGS, CSF1R, CSKMT, CSPG4, CSRNP1, CTBS, CTHRC1, CUEDC1, CUL7, CXCL12, CXCL2, CYB561D1, CYP17A1, CYP1A2, CYP2A6, CYP2B6, CYP2C18, CYP2C8, CYP2C9, CYP2E1, CYP2J2, CYP39A1, CYP3A4, CYP3A43, CYP4A11, CYP4A22, CYP4F2, CYP4V2, CYP7A1, CYP8B1, DAGLA, DAO, DAPK2, DBF4B, DBH, DBN1, DBNDD1, DBT, DCAF13, DCDC2, DCN, DCUN1D3, DCXR, DDIAS, DDR1, DDX11, DDX39A, DENND4B, DEPDC1, DEPDC1B, DEPDC7, DERL3, DGAT2, DHODH, DHRS1, DHRS2, DHTKD1, DHX34, DIAPH3, DIPK2B, DISP2, DKK3, DLC1, DLG5, DLGAP5, DLL4, DMD, DMGDH, DMKN, DMRTA1, DNA2, DNAH14, DNAH6, DNAJC12, DNAJC25, DNAJC6, DNASE1, DNASE1L3, DNM3, DNMT1, DNMT3A, DNMT3B, DPF3, DPT, DPYD, DPYS, DSCC1, DSE, DSN1, DSTYK, DTL, DTNA, DTX1, DTYMK, DUOX1, DUSP1, DUSP10, DUSP5, DUSP6, DUSP9, E2F1, E2F2, E2F5, E2F8, EBF1, ECHS1, ECM1, ECT2, EDIL3, EDNRB, EEF1A2, EFCAB12, EFHD1, EFNA3, EFNA4, EGLN3, EGR1, EGR2, EHD3, EHF, EHHADH, EHMT2, EIF4E3, EIF5A2, ELFN2, ELOVL7, EME1, EME2, EML6, ENAH, ENO3, ENPEP, ENTPD2, ENTREP3, EPB41L4B, EPCAM, EPHA2, EPHB2, EPHX2, EPM2A, EPPK1, EPS8L3, ERICH5, ERLIN1, ERRFI1, ESCO2, ESM1, ESPL1, ESR1, ETFDH, ETFRF1, ETS2, ETV4, EVA1A, EXO1, EXOSC4, EXPH5, EZH2, F11, F13A1, F2RL3, F8, F9, FAAP24, FABP1, FABP4, FABP5, FAH, FAHD2A, FAM110C, FAM111B, FAM13A, FAM149A, FAM167B, FAM222A, FAM229A, FAM241B, FAM3B, FAM50A, FAM78B, FANCA, FANCC, FANCD2, FANCE, FANCG, FANCI, FAT4, FAXDC2, FBF1, FBLIM1, FBLN1, FBP1, FBXL18, FBXL19, FBXL6, FBXO32, FCGBP, FCGR2B, FCGR3A, FCN1, FCN3, FEN1, FERMT1, FERMT2, FETUB, FEZ1, FGA, FGB, FGD1, FGF12, FGF13, FGG, FGL1, FGL2, FHL1, FHL2, FIGNL1, FITM1, FKBP10, FLAD1, FLNC, FLVCR1, FMO3, FNDC1, FNDC4, FNIP2, FOLH1, FOS, FOSB, FOXD2, FOXF1, FOXK1, FOXM1, FOXO1, FOXP2, FOXQ1, FOXS1, FPR1, FRMD3, FRMD4B, FRMD6, FRZB, FSD1L, FTCD, FUT1, FXN, FXYD1, FXYD2, G0S2, G6PC1, G6PD, GABARAPL1, GABRD, GABRE, GADD45B, GADD45G, GAL3ST1, GAL3ST4, GALNT10, GAREM1, GAS2L3, GASK1A, GATM, GBA1, GBP1, GBP2, GBP7, GC, GCDH, GCGR, GCH1, GCKR, GCNT3, GDAP1, GDPD1, GGT5, GHR, GINS1, GINS2, GINS3, GINS4, GIPC2, GJA5, GJB2, GJC1, GLA, GLI4, GLIS2, GLOD5, GLS, GLS2, GLUD1, GLUL, GLYAT, GLYATL1, GMNN, GNA14, GNAL, GNAO1, GNAZ, GNB1L, GNE, GNMT, GNPNAT1, GOLGA8A, GOLGA8B, GOLM1, GOT1, GOT2, GPAA1, GPAT3, GPC3, GPD1, GPHN, GPR137C, GPR146, GPR158, GPR161, GPR180, GPR65, GPR88, GPRIN1, GPSM1, GPSM2, GPX8, GRAMD1A, GRAMD1B, GRAMD1C, GREB1, GREM2, GRHPR, GSPT2, GSTA2, GSTA4, GSTZ1, GTF2IRD1, GTSE1, GYS2, H1-2, H2AC11, H2AX, H2AZ1, H2BC15, H3C10, H4C9, HAAO, HABP2, HAMP, HAO1, HAO2, HAPLN3, HAUS5, HBA2, HBB, HDAC11, HELLS, HERC5, HES4, HES6, HEY1, HEY2, HGF, HGFAC, HGH1, HIC2, HID1, HIVEP1, HJURP, HK2, HK3, HKDC1, HMCN2, HMGA1, HMGB2, HMGCL, HMGCS2, HMGN5, HMMR, HMOX1, HOGA1, HOMER3, HOPX, HOXA13, HP, HPGD, HPS5, HPX, HRCT1, HRG, HROB, HS3ST3B1, HSD17B13, HSD17B3, HSD17B6, HSF4, HSPB1, HSPB8, HTRA3, HUNK, ID1, ID2, IDNK, IDUA, IER2, IFI27L1, IFIT1, IGF1, IGF2BP1, IGF2BP2, IGFALS, IGFBP1, IGFBP3, IGFBP4, IGSF1, IGSF3, IHH, IKBKE, IL18R1, IL1RAP, IL1RN, IL2RB, IL33, IL3RA, IL4I1, IL6ST, ILDR2, INAVA, INCENP, INHBA, INHBC, INKA1, INKA2, INMT, IQCC, IQCE, IQGAP3, IRAK1, IRF8, IRX3, ITGA11, ITGA2, ITGA3, ITGA6, ITGA9, ITGB4, ITIH1, ITPKA, ITPR3, IVD, IYD, JAG2, JCAD, JCHAIN, JDP2, JPT1, JRK, JUN, JUNB, KAT2A, KAZALD1, KAZN, KBTBD11, KCND3, KCNIP3, KCNJ11, KCNJ4, KCNJ5, KCNN3, KCTD17, KCTD7, KDELR3, KDM6B, KDM8, KHDC4, KHK, KIAA0040, KIAA1549, KIAA1614, KIF11, KIF14, KIF15, KIF18A, KIF18B, KIF20A, KIF21B, KIF23, KIF24, KIF26B, KIF2C, KIF4A, KIF7, KIFC1, KIFC2, KITLG, KLC2, KLF10, KLF11, KLF13, KLF4, KLF6, KLF9, KLHDC7B, KLHL15, KLKB1, KLRD1, KMO, KMT5C, KNTC1, KPNA2, KRABD3, KRT23, KRTCAP2, L3MBTL1, LAGE3, LAMA3, LAMA4, LAMB3, LAMC1, LAPTM4B, LARGE2, LARP1B, LCAT, LCN2, LDHD, LDLR, LEAP2, LECT2, LEF1, LGR5, LIFR, LIG1, LILRB1, LILRB5, LIMK1, LIN9, LINGO1, LIPC, LIPG, LMNB1, LMNB2, LONRF1, LOX, LOXL2, LOXL4, LPA, LPCAT1, LPIN2, LPL, LRAT, LRCOL1, LRG1, LRP12, LRRC1, LRRC14, LRRC37A3, LRRK2, LRRN2, LTBP2, LTO1, LY6E, LY96, LYPD1, LYVE1, LYZ, LZTS1, MACIR, MAD2L1, MAFF, MAFG, MAN1A1, MAN1C1, MANF, MAP1A, MAP1B, MAP2, MAP2K1, MAP2K3, MAP3K9, MAPK11, MAPK12, MAPK13, MAPK8IP2, MAPT, MASP1, MAST2, MAT1A, MBL2, MBNL2, MC1R, MCAM, MCC, MCHR1, MCL1, MCM10, MCM2, MCM3, MCM4, MCM5, MCM6, MCM7, MCM8, MCMDC2, MCTP1, MDGA1, MDK, ME1, MECOM, MELK, MELTF, MESP1, MEX3A, MFAP3L, MFAP4, MFGE8, MFSD2A, MFSD6, MGP, MICAL1, MICB, MIDEAS, MKI67, MLIP, MLLT11, MLYCD, MMAA, MMP11, MMP14, MMP24, MMP9, MMRN1, MMS22L, MMUT, MND1, MNMIP1, MNS1, MOGAT2, MOGAT3, MPC1, MPDZ, MPEG1, MPP3, MPPED1, MPZ, MRAP2, MRAS, MRC1, MRO, MROH1, MROH6, MS4A6A, MS4A7, MSC, MSH2, MSH5, MSRA, MST1, MSTO1, MSX1, MT-ATP6, MT-ATP8, MT-CO1, MT-CYB, MT-ND1, MT-ND2, MT-ND3, MT-ND4, MT-ND4L, MT-ND5, MT-ND6, MT1A, MT1E, MT1F, MT1G, MT1M, MT1X, MT2A, MTBP, MTCL2, MTHFD1, MTHFD1L, MTHFD2L, MTMR11, MTMR7, MTTP, MUC13, MXD3, MXRA5, MYBL1, MYBL2, MYC, MYD88, MYH3, MYO15B, MYO16, MYO19, MYO1B, MYO7B, MYRF, N4BP2L1, N4BP3, NAA40, NAAA, NAALADL1, NAALADL2, NADK2, NAMPT, NAT1, NAT14, NAT2, NAT9, NAV3, NBL1, NCAPD2, NCAPG, NCAPG2, NCAPH, NCKAP5, NCOA7, NCOR1, NDC80, NDOR1, NDRG1, NDRG2, NEB, NECAB3, NECTIN1, NEK2, NELFE, NES, NETO2, NEU1, NEURL3, NFAM1, NFATC4, NFE2L3, NFIL3, NGFR, NHSL3, NIPAL1, NKD1, NKX3-1, NMB, NME1, NNMT, NOAZFP, NOCT, NOL12, NOTCH3, NOTUM, NPEPL1, NPM2, NPNT, NPY1R, NQO1, NR0B2, NR1I2, NR2C2AP, NR3C2, NR4A1, NR4A2, NR4A3, NR6A1, NRBF2, NRCAM, NRG1, NRIP2, NRM, NRSN2, NSD2, NSMCE2, NSUN6, NT5DC2, NT5M, NTAQ1, NTN4, NUDT1, NUDT17, NUF2, NUGGC, NUPR1, NUSAP1, OAS2, OASL, OBSCN, OGDHL, OIP5, OIT3, OLFML2A, OLFML2B, OLFML3, ORC1, ORC6, ORM1, ORM2, OSBP2, OSBPL3, OTC, OTUB2, OXCT1, P2RY13, P3H2, P3H4, P4HA2, PABPC1L, PACC1, PAFAH1B3, PAIP2B, PAMR1, PANK1, PAPLN, PAQR4, PAQR5, PAQR6, PAQR8, PARM1, PARPBP, PAX8, PBK, PBLD, PCBP4, PCDH17, PCK1, PCK2, PCLAF, PCNA, PCNX2, PDE11A, PDE2A, PDE7B, PDGFA, PDGFRA, PDGFRB, PDK4, PDLIM5, PDLIM7, PDZD2, PDZK1IP1, PEA15, PEG10, PEG3, PELI2, PEMT, PEX11G, PFDN6, PFKFB2, PFKFB4, PFKP, PGAP4, PGBD1, PGF, PGGHG, PGLYRP2, PGM1, PGP, PHF19, PHGDH, PHLDA1, PHLDA3, PHLDB2, PHPT1, PHYHD1, PHYHIPL, PIAS3, PIEZO2, PIF1, PIGC, PIGU, PIGZ, PIK3C2G, PIM1, PINK1, PKDCC, PKIB, PKM, PKMYT1, PKN1, PKN3, PLA2G4C, PLA2G6, PLAAT3, PLAG1, PLCB1, PLCD3, PLCH2, PLEK2, PLEKHG2, PLEKHH1, PLG, PLGLB1, PLGLB2, PLIN1, PLIN2, PLK1, PLK3, PLK4, PLOD3, PLP2, PLPBP, PLPP2, PLPP3, PLPPR1, PLPPR2, PLSCR4, PLVAP, PLXDC1, PLXNA1, PLXNA3, PLXNC1, PNPLA7, PNRC1, POC1A, PODXL, PODXL2, POLA2, POLD1, POLE2, POLQ, PON1, PON3, POSTN, POU2AF3, POU5F1, PPARGC1A, PPM1K, PPOX, PPP1R16A, PPP1R1A, PPP1R35, PPP1R3B, PPP2R3B, PRC1, PRDM15, PRELP, PRG4, PRIM1, PRIM2, PRKAA2, PRKCB, PRODH2, PROS1, PROZ, PRR11, PRR15L, PRR18, PRR5L, PRR7, PRRG4, PRRT3, PRRX1, PRSS3, PRTFDC1, PSAT1, PSMC3IP, PSMD4, PSMG3, PSPH, PSRC1, PTGDR2, PTGFR, PTGIR, PTGIS, PTGR3, PTH1R, PTK7, PTP4A3, PTPN14, PTPN3, PTPRD, PTTG1, PWWP2B, PXDC1, PXMP2, PYCARD, PYCR1, PYCR3, PYGB, PYGO2, QDPR, QPCT, QRICH2, QTGAL, RAB11FIP4, RAB24, RAB34, RAB3B, RAB3D, RAB6B, RACGAP1, RAD51, RAD51AP1, RAD54B, RAD54L, RAMP1, RANBP17, RAP2A, RARRES1, RASD1, RASEF, RASGEF1B, RASGRF2, RASL10B, RASL12, RAVER2, RBIS, RBL1, RBM24, RBMS3, RBP4, RBP5, RBP7, RCAN1, RCL1, RDH16, RDH5, RECQL4, RETREG1, REXO5, RFC3, RFC4, RFX5, RFXANK, RGN, RGS5, RHBDF2, RHBDL1, RHBG, RHNO1, RHOB, RHOBTB1, RHPN1, RIDA, RIMS3, RIPK4, RIPOR3, RMDN2, RMI2, RNASE4, RNASEH2A, RND1, RND3, RNF125, RNF144A, RNF152, RNF157, RNF180, RNF24, RNF43, ROBO1, RPL22L1, RPL36A, RPL39L, RPL8, RPS6KL1, RRM2, RSAD2, RTL10, RTL5, RTN2, RUNDC3B, RUSC1, S100A1, S100A10, S100A14, S100A6, S100A8, S100P, SAA1, SAA2, SAA2-SAA4, SAA4, SAC3D1, SACK1D, SACK1H, SALL2, SAMD12, SAMD5, SAMSN1, SANBR, SAPCD2, SARDH, SASS6, SATB1, SBF1, SCAMP3, SCAMP5, SCARA3, SCGN, SCIMP, SCML2, SCN4A, SCN4B, SCNM1, SCP2, SCRIB, SCUBE1, SDC4, SDK1, SEC24B, SELE, SELENOM, SELP, SEMA3B, SEMA3F, SEMA3G, SEMA4F, SEMA5B, SEMA6C, SEMA6D, SEMA7A, SERPINA1, SERPINA10, SERPINA11, SERPINA3, SERPINA4, SERPINB8, SERPINB9, SERPINE1, SERPINE2, SERPINF2, SERPING1, SERPINH1, SERPINI1, SERTAD1, SEZ6L2, SF3B4, SFI1, SFN, SFRP4, SGK1, SGMS2, SGO1, SGO2, SH2D3A, SH3PXD2B, SH3RF3, SHBG, SHCBP1, SHISA4, SHMT1, SIGLEC1, SIGLEC9, SIPA1L2, SIPA1L3, SKA1, SKA3, SKAP1, SLAIN1, SLC10A1, SLC13A5, SLC16A11, SLC16A2, SLC16A3, SLC16A4, SLC19A3, SLC1A1, SLC1A3, SLC1A7, SLC22A1, SLC22A10, SLC22A11, SLC22A15, SLC25A25, SLC25A47, SLC26A2, SLC26A6, SLC27A2, SLC27A5, SLC28A1, SLC29A4, SLC2A2, SLC2A6, SLC31A1, SLC35D1, SLC35E4, SLC36A1, SLC38A1, SLC38A2, SLC38A4, SLC38A6, SLC39A10, SLC39A14, SLC39A4, SLC39A5, SLC3A1, SLC41A2, SLC45A4, SLC46A3, SLC4A4, SLC50A1, SLC51B, SLC52A2, SLC6A12, SLC6A8, SLC6A9, SLC75A1, SLC7A11, SLC7A2, SLC7A6, SLC7A8, SLC8A1, SLC9A9, SLC9B2, SLC9D1, SLCO1B1, SLCO1B3, SLCO2A1, SLCO4C1, SMARCD3, SMC4, SMG5, SMG9, SMIM14, SMIM24, SMPD3, SMYD2, SMYD3, SNAI2, SNAP25, SNCAIP, SNCG, SNORC, SNRPB, SNRPE, SNX22, SOAT2, SOCS2, SOCS3, SOCS6, SOCS7, SORD, SORL1, SORT1, SOWAHA, SOWAHC, SOX12, SOX4, SOX6, SOX9, SP5, SPAG4, SPAG5, SPARCL1, SPART, SPATA18, SPATC1L, SPATS2, SPC24, SPC25, SPDL1, SPECC1, SPHK1, SPINDOC, SPINK1, SPINT1, SPIRE2, SPON2, SPP1, SPP2, SPRY2, SPRYD4, SPSB1, SPSB2, SPTBN2, SQLE, SQSTM1, SRC, SRD5A1, SRD5A2, SRGN, SRPX, SRXN1, SSC4D, SSC5D, SSR2, ST3GAL6, ST6GALNAC2, ST6GALNAC4, STAB1, STAMBPL1, STARD5, STC1, STC2, STEAP3, STEAP4, STIL, STK39, STMN1, STX11, STX1A, STXBP4, STXBP6, SUCLG2, SUCNR1, SUCO, SULF1, SULT1A1, SULT1A2, SULT1C2, SULT1E1, SULT2A1, SUSD4, SVEP1, SYDE2, SYNE1, SYNGR1, SYNPO2, SYP, SYTL5, TACC3, TACSTD2, TAGAP, TAPT1, TARBP1, TAT, TBC1D16, TBC1D31, TBCE, TBKBP1, TBX15, TBXA2R, TCF19, TCF3, TCIM, TCOF1, TDO2, TDRKH, TEAD2, TEDC2, TEK, TENT5A, TENT5C, TESC, TESMIN, TF, TFF3, TFR2, TGFBR3, TGM3, THBD, THBS1, THBS4, THEM5, THRSP, THY1, TICRR, TIGD1, TIGD5, TIGD7, TJP2, TK1, TKFC, TKT, TLCD1, TLCD4, TLCD5, TLDC2, TLE6, TLR3, TLR4, TLX1, TM6SF2, TMC4, TMC7, TMED3, TMEM106C, TMEM119, TMEM120B, TMEM132A, TMEM150B, TMEM154, TMEM156, TMEM164, TMEM198, TMEM201, TMEM220, TMEM25, TMEM45A, TMEM47, TMEM54, TMEM74B, TMEM79, TMEM81, TMEM82, TMEM98, TMIGD3, TMPRSS2, TMSB10, TNFRSF19, TNFRSF25, TNFRSF4, TNFSF4, TNXB, TOMM40L, TONSL, TOP2A, TOP6BL, TP53I3, TP73, TPM2, TPX2, TRABD2A, TRAF2, TRAF5, TRAIP, TREH, TREM2, TRIB1, TRIM11, TRIM16, TRIM31, TRIM45, TRIM59, TRIM6, TRIM65, TRIP13, TRNP1, TROAP, TRPM8, TRPV4, TSC22D2, TSEN54, TSLP, TSPAN10, TSPAN15, TSPAN5, TSPAN7, TSPAN8, TSSK6, TTC13, TTC36, TTC39A, TTC39B, TTC9, TTK, TTLL4, TTPA, TTR, TTYH2, TTYH3, TUBE1, TUBG1, TXNRD1, TYMS, TYRO3, UAP1L1, UBD, UBE2C, UBE2S, UBE2T, UCK2, UGP2, UGT1A1, UGT2B10, UGT2B11, UGT2B7, UHRF1, ULK4, UNC119B, UNKL, UQCC2, UROC1, USH2A, USP21, USP38, USP49, USP54, VAMP1, VCAN, VIPR1, VKORC1, VLDLR, VMO1, VNN1, VNN2, VPS45, VPS72, VSIG10L, VSIG4, VWF, WDHD1, WDR62, WDR72, WDR76, WDR97, WEE1, WFDC1, WFS1, WHRN, WNK2, WNK4, WNT11, WNT4, WSCD1, XDH, XK, XRCC2, XRCC3, XTBD1, YBX2, YEATS2, YJEFN3, YPEL2, ZBED8, ZBTB12, ZBTB21, ZC2HC1C, ZC3H3, ZCCHC24, ZDBF2, ZEB2, ZFP1, ZFP36, ZFP36L1, ZFP41, ZFPM2, ZG16, ZGRF1, ZIC2, ZKSCAN3, ZNF213, ZNF219, ZNF251, ZNF300, ZNF320, ZNF341, ZNF43, ZNF431, ZNF467, ZNF468, ZNF517, ZNF530, ZNF57, ZNF572, ZNF580, ZNF581, ZNF605, ZNF607, ZNF618, ZNF692, ZNF696, ZNF703, ZNF71, ZNF726, ZNF775, ZNF789, ZNF813, ZNF83, ZP3, ZSCAN16, ZSCAN31, ZSWIM5, ZWINT
Column: Data_Sheet_2.xlsx-S1-Unnamed_17
Caption: DElncRNAs (Figures 1B,D,F). The detailed information of DElncRNAs, DEmiRNAs, and DEmRNAs are listed in **Supplementary Table 1**  Click here for additional data file

Genes (21): ABCC5, ANKRD13B, ANKRD52, ARL2, CDC25B, CDC7, CRYBG2, E2F8, FANCE, HMMR, KLC2, LMNB2, MECOM, MSH2, NDOR1, NETO2, NMB, PLAG1, RAP2A, RNF24, S100A10
Column: Data_Sheet_2.xlsx-S2-Unnamed_1
Caption: DElncRNAs (Figures 1B,D,F). The detailed information of DElncRNAs, DEmiRNAs, and DEmRNAs are listed in **Supplementary Table 1**  Click here for additional data file

Genes (16): ABCC5, ANKRD13B, ANKRD52, ARL2, CDC25B, CDC7, E2F8, FANCE, HMMR, KLC2, LMNB2, MSH2, NDOR1, RAP2A, RNF24, S100A10
Column: Data_Sheet_2.xlsx-S5-Table_S5_The_results_of_univariate_regression_analysis
Caption: DElncRNAs (Figures 1B,D,F). The detailed information of DElncRNAs, DEmiRNAs, and DEmRNAs are listed in **Supplementary Table 1**  Click here for additional data file

Genes (5): ARL2, HMMR, RAP2A, RNF24, S100A10
Column: Data_Sheet_2.xlsx-S6-Table_S6_The_results_of_multivariate_regression_analysis
Caption: DElncRNAs (Figures 1B,D,F). The detailed information of DElncRNAs, DEmiRNAs, and DEmRNAs are listed in **Supplementary Table 1**  Click here for additional data file

Paper: PMC8473911
